Paper: PMC8718598
Source: Rummagene, which extracts columns of genes from supplementary tables. Genes are given as human symbols even where the study used another organism, and not in the table's order.

Column: DataSheet1.docx-0-Gene
Caption: Click here for additional data file
Genes (9): TNFRSF13B ZMYM4 OXA1L CD40 TFAP2E SFPQ GIMAP5 B3GNT6 DHX38
